Paper: PMC12580398
Gene lists read by software from the paper's tables and supplementary files (Rummagene). Names were converted to human gene symbols, whatever the organism studied; row order is not kept.

Column: en-34-5-169.nxml-Table_2-Neurotrophic_factor; en-34-5-169.nxml-Table_3-Neurotrophic_factor
Genes (5): GDNF NGF VEGFA BDNF CNTF

Column: en-34-5-169.nxml-Table_4-Neurotrophic_factor
Genes (6): VEGFA CNTF GDNF NGF FGF2 BDNF
